Paper: PMC8226361 (part 1 of 3)
Source: Rummagene, which extracts columns of genes from supplementary tables. Genes are given as human symbols even where the study used another organism, and not in the table's order.

Column: sj-xlsx-2-cix-10.1177_11769351211027592.xlsx-Table_S2-Table_S2_The_list_of_2727_gene_fusions_analyzed_in_this_study_The_genome_coordinates_are_based_on_human_reference_genome_hg19_GRCh37
Caption: sj-xlsx-2-cix-10.1177_11769351211027592 – Supplemental material for Re-Evaluate Fusion Genes in Prostate Cancer  Click here for additional data file
Genes (1976): AADACL4, AAK1, ABCA1, ABCA4, ABCB5, ABCB8, ABCB9, ABCC4, ABCG8, ABHD14A, ABHD3, ABI2, ABL1, ABLIM2, ABRAXAS1, ABTB3, ACAA1, ACACA, ACAD10, ACAP1, ACOT7, ACP3, ACSL3, ACSS2, ACTB, ACTL6A, ACTR3B, ACVR1C, ADAM18, ADAM9, ADAMDEC1, ADAMTS12, ADAMTS2, ADARB2, ADCK1, ADCK2, ADCY3, ADCY5, ADCY8, ADGRA3, ADGRB3, ADGRE5, ADGRG1, ADGRL3, ADGRV1, ADK, ADORA1, ADPGK, ADSS2, AFDN, AFF1, AFF3, AFF4, AFM, AGAP1, AGAP5, AGK, AGO2, AGO3, AGR2, AGTPBP1, AHCYL2, AHSP, AIF1, AIF1L, AIG1, AKAP1, AKAP12, AKIRIN1, AKR1D1, AKT3, ALDH7A1, ALDH9A1, ALG14, ALG5, ALMS1, ALOX15B, AMACR, AMBRA1, ANAPC10, ANK1, ANK3, ANKRD13A, ANKRD13D, ANKRD17, ANKRD28, ANKRD36, ANKRD39, ANKS3, ANO1, ANO3, ANP32E, ANXA11, ANXA13, ANXA8, AOPEP, AP3S1, AP5B1, APC, APLP2, APOLD1, APOO, APPBP2, APTX, AQP9, AR, ARAF, ARAP1, ARB2A, ARF3, ARFGEF2, ARFIP1, ARHGAP10, ARHGAP12, ARHGAP15, ARHGAP18, ARHGAP26, ARHGAP32, ARHGAP6, ARHGEF10, ARHGEF3, ARHGEF38, ARHGEF4, ARHGEF9, ARID1A, ARID1B, ARID2, ARID5B, ARL14EPL, ARL15, ARL8B, ARLN, ARMCX5, ARRB1, ARRDC2, ARSK, ASAH1, ASCC1, ASCC3, ASH1L, ASH2L, ASL, ASPDH, ASPH, ASS1, ASTN1, ASXL2, ASZ1, ATAD1, ATAD2B, ATE1, ATF1, ATF4, ATF6, ATG10, ATG13, ATG2A, ATG4B, ATG5, ATIC, ATOSB, ATP11B, ATP1A2, ATP2B2, ATP2C1, ATP5F1C, ATP5ME, ATP5MF, ATP6V0A1, ATP6V1A, ATP6V1B2, ATP6V1F, ATP8A1, ATP8B1, ATPAF1, ATPSCKMT, ATR, ATXN1, ATXN7, ATXN7L1, ATXN7L3, AUTS2, AXIN1, AZGP1, B4GALNT2, BABAM2, BAG4, BAG6, BAIAP2L1, BAIAP2L2, BANP, BASP1, BATF, BAZ1B, BBOX1, BCDIN3D, BCL2L2, BCR, BEND7, BEST2, BICDL1, BIK, BMPR1B, BNC1, BNIPL, BORCS5, BPI, BPTF, BRAF, BRD8, BRME1, BTF3L4, C10orf67, C14orf39, C19orf38, C1orf167, C1orf185, C1orf21, C2CD5, C3orf22, C3orf52, C3orf62, C4orf36, C5orf24, C5orf47, C8orf34, C8orf44-SGK3, C9orf152, CA14, CAAP1, CABIN1, CACNA1C, CACNA1D, CACNA1G, CACNA2D1, CACNB1, CACNB4, CADM1, CADM4, CALML6, CALU, CAMK2B, CAMKK2, CAMKMT, CAMTA1, CAND1, CANT1, CANX, CAPN14, CAPN2, CAPN5, CAPZA1, CAPZB, CARS2, CASC3, CASP10, CASP7, CASTOR2, CASZ1, CATSPERT, CAVIN1, CBFA2T2, CCDC112, CCDC141, CCDC152, CCDC171, CCDC18, CCDC30, CCDC63, CCDC7, CCDC73, CCDC85C, CCDC88A, CCK, CCND1, CCND3, CCNH, CCNT2, CCNY, CCS, CCSER1, CCSER2, CD163, CD164, CD44, CD46, CD58, CD8B, CD96, CDC16, CDC25C, CDC34, CDC40, CDC42BPA, CDH12, CDH24, CDK14, CDK19, CDK5RAP2, CDKAL1, CDKN1A, CDYL2, CEBPZ, CENPL, CENPS, CENPU, CEP104, CEP112, CEP170, CEP295, CEP43, CEP70, CEP83, CERCAM, CERS4, CERT1, CES3, CFAP144, CFAP300, CGGBP1, CHCHD6, CHD2, CHL1, CHMP4C, CHP1, CHRNB1, CHTOP, CIB4, CIDEC, CILK1, CIMAP2, CIT, CIZ1, CKMT2, CKS1B, CLASP1, CLASP2, CLCN2, CLCN3, CLDN14, CLDN20, CLEC16A, CLHC1, CLIP1, CLIP2, CLN6, CLNS1A, CLOCK, CLSTN2, CLVS1, CMAS, CMC2, CMIP, CMSS1, CMTM4, CNBD1, CNBP, CNNM2, CNPY2, CNTD1, CNTN3, CNTN5, CNTNAP2, COA4, COASY, COCH, COG3, COG4, COG5, COL10A1, COL14A1, COL22A1, COL4A4, COLEC10, COLGALT2, COMMD5, COMMD7, COP1, COPA, COPRS, COQ8B, CORIN, CORO7-PAM16, COX11, COX4I2, COX6A1, CPEB3, CPLX2, CPNE3, CPNE4, CPQ, CRACDL, CRACR2A, CRBN, CREBBP, CRHR1, CRIM1, CRIP2, CRKL, CRPPA, CRYBG1, CSDE1, CSF1, CSF1R, CSNK1A1, CSNK1G3, CSPP1, CSRNP2, CSRP2, CTDNEP1, CTDSPL, CTHRC1, CTNNA1, CTNNA2, CTNNA3, CTNND1, CTPS1, CTSC, CTSS, CUX1, CXXC5, CYP4V2, CYP4X1, DAAM2, DAGLA, DARS2, DAZAP1, DBN1, DBR1, DCAF1, DCAF6, DCAKD, DCBLD2, DCDC1, DCDC2, DCP1B, DCUN1D4, DCUN1D5, DDX10, DDX17, DDX18, DDX5, DDX6, DENND1A, DENND1B, DENND2A, DENND2D, DENND4B, DENND6B, DEPDC1B, DET1, DEUP1, DGKB, DGKI, DHX37, DHX57, DHX8, DHX9, DIABLO, DIAPH1, DIP2B, DIS3L2, DISP1, DKK2, DLG2, DLG5, DLST, DMGDH, DMXL1, DMXL2, DNAH10, DNAH17, DNAH2, DNAJA3, DNAJC1, DNAJC14, DNAJC15, DNAJC18, DNAJC21, DNAJC25-GNG10, DNAJC27, DNAJC3, DNAJC4, DNM1L, DNM2, DNMBP, DOCK1, DOCK10, DOCK2, DOCK3, DOCK4, DOCK7, DOCK9, DOP1A, DPAGT1, DPP6, DPPA2, DPY19L3, DPYD, DSCAM, DSN1, DSTYK, DTD1, DTHD1, DTX2, DUS3L, DUS4L, DUSP16, DUSP3, DVL3, DYM, DYNC1H1, DYNC2I1, DYNC2I2, DYNLT2B, EBAG9, EBF1, ECI2, EDA, EDARADD, EDNRA, EEF1AKMT2, EEF1AKMT3, EEF1G, EEF2K, EFCAB11, EFEMP1, EFHD1, EFNA5, EHF, EIF1AX, EIF3D, EIF3H, EIF3K, EIF4A1, EIF4B, EIF4E2, EIF4E3, EIF4EBP1, EIF4G3, EIF5A, ELF2, ELK4, ELL, ELMOD2, ELN, ELOVL7, ELP5, EMB, EMC3, EMC8, EML1, ENAH, ENDOV, ENO1, ENPP2, ENSA, ENTPD4, ENTR1, EP400, EPB41, EPB41L4A, EPB41L4B, EPHA6, EPHB1, EPPK1, ERBB4, ERBIN, ERC1, ERC2, ERG, ERH, ERI1, ERP44, ESD, ESRRA, ESYT3, ETFB, ETNK2, ETV1, ETV4, ETV5, ETV6, EVI5, EWSR1, EXOC4, EXOC5, EXPH5, EXTL2, EYA2, EYS, FAAH, FADS1, FAF1, FAIM, FAM110B, FAM117A, FAM120AOS, FAM133B, FAM135A, FAM13C, FAM163B, FAM186A, FAM193A, FAM20A, FAM20C, FAM219A, FAM234B, FAM53A, FAM53C, FANCC, FANCD2, FANCI, FARS2, FARSB, FASN, FAT3, FBN3, FBP1, FBXL17, FBXL18, FBXL20, FBXL5, FBXO16, FBXO25, FBXO32, FBXO36, FBXO46, FBXO47, FBXW7, FBXW8, FCRL1, FDFT1, FER, FER1L6, FGD3, FGGY, FHIT, FIGN, FKBP15, FKBP1A, FKBP5, FLAD1, FLCN, FLNB, FLRT3, FMNL2, FNDC3B, FNDC5, FOLH1, FOXA1, FOXN3, FOXP1, FOXP2, FPGS, FREM1, FRK, FRYL, FSAF1, FSD1L, FSTL1, FSTL4, FTH1, FUBP3, FYB1, FYN, GABARAPL2, GABBR1, GABBR2, GABPB1, GABRG3, GALK2, GALNT16, GALNT17, GALNT18, GALNT2, GARIN2, GART, GAS2, GATAD1, GCLC, GCN1, GCSH, GDPD1, GID8, GIT2, GJA3, GK5, GLIPR1L1, GLRA2, GLTP, GMDS, GNAI2, GNAQ, GNG12, GNG4, GOLGA3, GOLGA4, GORASP2, GOT1, GPAM, GPATCH8, GPC6, GPR107, GPR156, GPR37L1, GPR75, GPX1, GRAMD2B, GRHL2, GRIA3, GRID1, GRID2, GRIK5, GRM4, GSE1, GSPT1, GTF2E2, GTF3C4, GTPBP8, GUCA2A, GUCY2C, GULP1, GZMA, H6PD, HARBI1, HAT1, HBS1L, HDAC8, HDAC9, HDLBP, HECTD1, HECTD4, HECW2, HEG1, HELQ, HELZ, HEPH, HERC4, HERPUD1, HERPUD2, HEXIM2, HFM1, HIBCH, HIF1AN, HJV, HLA-C, HLA-E, HLTF, HMBOX1, HMGCLL1, HNRNPA0, HNRNPA2B1, HNRNPC, HNRNPUL2, HOXC10, HPCAL1, HPD, HPS5, HPSE, HR, HSBP1L1, HSD17B4, HSD3B1, HSF1, HSF4, HSP90AB1, HSP90B1, HSPA1L, HSPBAP1, HSPH1, HTR1E, HTRA4, IARS1, ICE1, IDH3A, IFI30, IFT140, IFT172, IFT88, IGF1, IGLL1, IGSF21, IKZF2, IKZF3, IL17RB, IL1RAP, IL21R, IL22RA2, IMMP2L, IMPDH2, ING4, INPP4A, INPP4B, INSR, INTS12, INTS3, INTS8, INTS9, INVS, IP6K1, IP6K2, IPO11, IPO7, IPO8, IQCH, IQGAP3, IRF9, IRS2, ITGA4, ITGAL, ITLN2, ITPK1, ITPR1, ITPR2, ITSN1, ITSN2, IWS1, JAG1, JAK1, JAM3, JMJD1C, KANK1, KAZN, KBTBD12, KCND2, KCNK5, KCNMA1, KCNMB3, KCNN2, KCNS3, KCNT1, KCTD10, KCTD5, KDM2A, KDM2B, KDM4A, KDM4B, KDM5A, KDM5B, KHDRBS1, KHDRBS3, KIAA1191, KIAA1217, KIAA1958, KIAA2013, KIF13A, KIF1B, KIF21A, KIF24, KIF2A, KIF3A, KIF4A, KIF4B, KIF5A, KIF5C, KIFC3, KIRREL3, KLF5, KLHDC10, KLHL1, KLHL20, KLHL29, KLHL3, KLHL6, KLK11, KLK4, KLLN, KMT2C, KMT2E, KMT5B, KPNA1, KRABD4, KRIT1, KYAT1, LAMC1, LARGE1, LARP4B, LASP1, LATS1, LDHA, LDLRAD3, LEMD3, LEPR, LHFPL2, LHX3, LIFR, LIMCH1, LIMS1, LINGO2, LIPJ, LIPN, LIPT1, LMBRD2, LMTK1, LNP1, LNPEP, LPIN2, LPP, LRBA, LRMDA, LRP1B, LRP5, LRP6, LRP8, LRRC36, LRRC37A3, LRRFIP2, LSAMP, LSM1, LSM14A, LTBP1, LTBP2, LTO1, LTV1, LUC7L2, LYZL2, MAD1L1, MADD, MAGI1, MAN1C1, MANEAL, MAP2K4, MAP2K5, MAP2K6, MAP3K1, MAP3K19, MAP3K20, MAP3K7, MAP4K3, MAP4K4, MAPK9, MAPKAPK5, MAPRE1, MARCKSL1, MARK2, MARK3, MAST2, MAST3, MAST4, MAT2A, MATK, MATN2, MBLAC1, MBOAT2, MBTPS2, MCAT, MCCC1, MCCC2, MCF2L, MCM3AP, MCM9, MCPH1, MCTP1, MDC1, ME1, ME3, MECOM, MED13L, MED23, MED26, MEGF11, MET, METTL22, METTL9, MFN2, MGA, MIA2, MIA3, MIB1, MIDEAS, MIER1, MIGA1, MINPP1, MIPOL1, MITF, MKLN1, MLLT11, MLLT3, MLXIP, MLXIPL, MMADHC, MMP26, MOBP, MOGAT1, MOGAT2, MON2, MORC2, MORF4L1, MORN1, MPHOSPH10, MPND, MPZL1, MRC2, MREG, MROH1, MRPL39, MRPL42, MRPL47, MRPS10, MRPS22, MRPS31, MRS2, MSANTD3, MSH2, MSI1, MSL1, MSMB, MSR1, MTCL2, MTFR1L, MTG1, MTMR14, MTMR9, MTOR, MTREX, MTURN, MTUS2, MTX2, MTX3, MUC1, MX1, MYBBP1A, MYBPC2, MYC, MYEOV, MYH10, MYH14, MYH7, MYL12B, MYO18A, MYO5A, MYO6, MYO9B, MYOM3, N4BP1, N4BP2L2, NAA35, NAA50, NAALADL2, NAB1, NAP1L1, NAPA, NAPG, NASP, NAT9, NAV2, NBEA, NBR1, NCALD, NCAM1, NCAPD3, NCAPG2, NCAPH, NCBP1, NCEH1, NCKAP5, NCOR1, NCOR2, NDRG1, NDUFA13, NDUFAF2, NDUFB2, NDUFB8, NEBL, NECTIN3, NEDD4L, NEK1, NELL2, NEMP2, NF1, NF2, NFAT5, NFATC3, NFIA, NFIB, NFKB1, NFX1, NFXL1, NINJ2, NIPAL3, NIPBL, NIPSNAP3A, NIT1, NKAIN2, NKAIN3, NKG7, NKX2-8, NLGN4X, NME4, NME7, NME9, NMNAT1, NMNAT3, NMRK1, NMUR2, NOL4, NOL8, NOS1AP, NOTCH1, NOVA1, NOX3, NPEPPS, NPHP1, NPM1, NPRL3, NPTX1, NPY, NR1D1, NR2C2AP, NR4A1, NR5A2, NR6A1, NRBF2, NRDC, NRF1, NRG3, NRP1, NRXN1, NSD1, NSD3, NSMCE2, NT5C3A, NT5DC1, NUCKS1, NUDCD1, NUDT1, NUP153, NUP205, NUP58, NUP93, NWD2, NXN, NXPH1, OAF, OBSL1, OCIAD1, ODAD2, ODAPH, ODF2L, OLA1, OLFML2A, OPA1, OPHN1, OR51B5, OR51E2, OSBPL1A, OSBPL6, OSBPL8, OSTF1, OTUD4, OTUD7B, PACC1, PACRG, PACS1, PAFAH1B1, PAG1, PAGE2B, PAIP2B, PALS1, PAPPA, PAQR8, PARD3, PARD3B, PARP1, PARP15, PARP6, PARVA, PASK, PATJ, PAX9, PAXIP1, PBX1, PBX2, PBX3, PC, PCBP2, PCCA, PCCB, PCDH15, PCDHA8, PCLO, PCM1, PCMTD1, PCNX1, PCNX2, PCNX3, PCYT1A, PDCD10, PDCD2L, PDE11A, PDE4D, PDE4DIP, PDE8A, PDE8B, PDE9A, PDGFD, PDIA3, PDIA4, PDK1, PDLIM4, PDLIM5, PDLIM7, PDPR, PDSS2, PDZRN3, PEAR1, PEG10, PELI2, PELI3, PENK, PERP, PEX10, PEX14, PGLS, PHACTR4, PHF13, PHF21A, PHF21B, PHF23, PHF3, PHLDB1, PHYH, PI15, PI3, PICK1, PIGO, PIK3C2A, PIK3R1, PITPNM1, PIWIL4, PJA2, PKD1L1, PKIA, PLA2G4A, PLAA, PLAGL1, PLB1, PLCH2, PLEKHA5, PLEKHG4, PLEKHG5, PLEKHH1, PLEKHN1, PLEKHO1, PLG, PLPP1, PLPP3, PLRG1, PLSCR4, PLXDC2, PLXNA1, PLXNA2, PLXNA4, PLXNB2, PMF1, PNPLA2, PODXL, POGLUT3, POLE, POLR1D, POLR2A, POLR3D, POMGNT1, POTEA, POU2F1, POU6F2, PPA2, PPFIA2, PPFIBP2, PPM1A, PPM1B, PPP1R10, PPP1R13B, PPP1R16A, PPP1R9A, PPP2CA, PPP2CB, PPP2R1B, PPP2R2B, PPP2R5D, PPP3CA, PPP3CB, PPP3CC, PPP4R2, PPP4R3B, PPP6C, PPP6R3, PPWD1, PRAMEF2, PRDM15, PRDM2, PRDX1, PRDX6, PREX2, PRIM2, PRKAA1, PRKACB, PRKAG2, PRKCA, PRKCQ, PRKCSH, PRKCZ, PRKDC, PRKG1, PRKN, PRMT8, PRMT9, PRPF18, PRPF8, PRR11, PRR13, PRR16, PRR23A, PRR7, PRSS3, PRUNE2, PSIP1, PSMA6, PSME1, PSME3, PSMG2, PSMG4, PSPH, PTEN, PTGES, PTH2R, PTK2, PTP4A2, PTPA, PTPN22, PTPN4, PTPN6, PTPRG, PTPRK, PTPRM, PTPRR, PTPRT, PTPRZ1, PTTG1IP, PUM1, PUS7, PXDC1, PXDNL, PYCR1, QKI, R3HDM1, R3HDM2, RAB14, RAB20, RAB21, RAB26, RAB2A, RAB31, RAB3B, RAB4B, RAC1, RAD17, RAD52, RAD54B, RAF1, RAI1, RAI14, RAI2, RALGAPA1, RALGPS1, RAMP1, RANBP1, RANBP17, RANGAP1, RAP1GAP, RAPGEF3, RAPGEF4, RAPGEF6, RARA, RASA1, RASAL1, RASGRF2, RASSF2, RASSF8, RB1, RBFOX3, RBM14, RBM28, RBM33, RBM47, RBMS1, RBP1, RC3H2, RCAN1, RECQL4, REEP3, REG3G, RERE, RETREG3, RFT1, RFX2, RFX3, RGMB, RGS14, RGS3, RGS8, RGS9, RHCE, RHOA, RHOBTB1, RIMS1, RIN2, RIPOR1, RITA1, RLIM, RNF111, RNF122, RNF123, RNF126, RNF130, RNF139, RNF145, RNF150, RNF170, RNF38, RNF43, RNF7, RNLS, RNPEP, ROBO2, RPGRIP1L, RPL17, RPL29, RPL37A, RPL7, RPL9, RPLP2, RPP30, RPRD1A, RPRD2, RPS14, RPS18, RPS2, RPS24, RPS6KA1, RPS6KA5, RPS6KC1, RPSA, RPSA2, RRAS2, RREB1, RRP15, RSBN1, RSPH1, RSPO2, RSRC2, RSU1, RTBDN, RTCA, RTN4RL1, RUNX2, RXFP1, RXRA, RYBP, RYK, SAMD12, SAMHD1, SAMSN1, SARAF, SASH1, SATB2, SBF1, SCAMP3, SCAP, SCAPER, SCARB1, SCART1, SCD, SCD5, SCMH1, SCNN1G, SCP2, SCPEP1, SCYL1, SCYL3, SDHA, SDHAF2, SDHB, SDK1, SEC31A, SEMA3B, SEMA3C, SEMA3D, SEMA5A, SEMA6D, SENP2, SENP3, SEPTIN11, SERF1A, SERF2, SERPINF2, SETD1B, SETD2, SF3A2, SFI1, SFMBT1, SFPQ, SFRP5, SFT2D2, SFTPD, SGCE, SGCZ, SGMS1, SGMS2, SGPP1, SH3D19, SH3GL2, SH3GLB2, SH3RF1, SH3TC1, SHANK2, SHE, SHISAL2B, SHROOM1, SHROOM3, SIAE, SIL1, SIMC1, SINHCAF, SIRT3, SKAP1, SKAP2, SKI, SKP2, SLC10A6, SLC12A3, SLC20A2, SLC22A10, SLC22A23, SLC22A9, SLC25A20, SLC25A21, SLC25A27, SLC25A32, SLC25A33, SLC25A45, SLC25A48, SLC26A11, SLC26A4, SLC26A7, SLC26A8, SLC27A1, SLC28A3, SLC2A10, SLC2A13, SLC2A5, SLC30A10, SLC33A2, SLC35A3, SLC35D2, SLC35F1, SLC35F2, SLC37A3, SLC39A1, SLC39A11, SLC39A14, SLC41A1, SLC44A1, SLC44A5, SLC45A3, SLC4A10, SLC4A4, SLC4A8, SLC51B, SLC60A1, SLC6A5, SLC71A2, SLC7A2, SLC7A6, SLC9A5, SLCO2A1, SLF1, SLFN12, SLFN5, SLIT1, SLIT2, SLMAP, SLTM, SLX4IP, SMAD3, SMAD5, SMARCA2, SMARCC1, SMC4, SMCO1, SMG5, SMIM13, SMIM3, SMPD4, SMYD2, SMYD5, SNAPC3, SND1, SNRNP70, SNRPN, SNTB2, SNTG1, SNX29, SNX31, SNX32, SNX9, SOBP, SON, SORBS3, SORCS1, SORCS3, SOX5, SP3, SPAG16, SPATA18, SPEF2, SPG11, SPICE1, SPIDR, SPINK4, SPINT2, SPOCK1, SPON2, SPOPL, SPPL2B, SPTBN1, SQOR, SRA1, SREBF2, SRGAP1, SRGAP3, SRP68, SRPK2, SRSF11, SRSF5, SSBP2, SSBP3, SSH2, SSPN, SSTR2, ST18, ST20-MTHFS, ST6GALNAC6, ST7L, STAC, STAG1, STAT2, STAT3, STAU2, STK24, STK3, STK36, STK39, STMN1, STMN2, STON1, STRA8, STRAP, STT3B, STX16, STX17, STX18, STX1A, STX5, STX8, STXBP1, STXBP5L, STXBP6, SUCLG1, SUFU, SUGCT, SULF1, SULF2, SULT1A4, SULT1C3, SULT2B1, SUPT3H, SUZ12, SVIL, SYCE3, SYCP2L, SYNPR, SYP, SYT1, SYT7, SYT9, TACO1, TAF12, TAF13, TAF3, TAF5, TAFA2, TAGLN2, TANC2, TAOK3, TASOR, TAX1BP1, TBC1D13, TBC1D16, TBC1D22A, TBC1D22B, TBC1D4, TBC1D9B, TBL1XR1, TBL2, TBX15, TBX21, TBX6, TCAF1, TCF12, TCHP, TDG, TDP1, TEAD1, TEAD4, TEC, TECR, TEK, TEKT3, TENT2, TESC, TESMIN, TET2, TEX15, TEX2, TG, TGFBI, TGM4, THADA, THAP1, THAP4, THOC2, THRAP3, THSD7B, TIA1, TIAL1, TICRR, TIMELESS, TIPE2, TKT, TLE1, TLE4, TLK1, TLK2, TLL2, TLN2, TM2D2, TM9SF3, TMC4, TMC5, TMCC1, TMCO1, TMCO4, TMED7-TICAM2, TMEFF2, TMEM100, TMEM108, TMEM131L, TMEM135, TMEM140, TMEM154, TMEM165, TMEM219, TMEM250, TMEM255B, TMEM38A, TMEM64, TMEM87A, TMPRSS2, TMTC1, TNFRSF10B, TNFRSF9, TNIK, TNK2, TNKS, TNN, TNPO1, TNRC6B, TNRC6C, TOMM22, TOP2B, TOP3A, TOPBP1, TP53, TPD52, TPD52L2, TPRG1, TPST1, TRABD2B, TRAM1, TRAPPC12, TRAPPC9, TRIM10, TRIM44, TRIO, TRIP11, TRIP12, TRIQK, TRPC6, TRPM4, TRPM7, TRPM8, TRRAP, TSC22D3, TSEN54, TSPAN1, TSPAN18, TSPAN8, TSPYL5, TTC27, TTC28, TTC29, TTC39A, TTC39B, TTC6, TTC9C, TTLL11, TTLL12, TTLL7, TUBA3E, TUT1, TUT7, TVP23C, TWIST2, TXLNA, TXLNB, TXLNG, TXNDC11, TXNDC16, TXNDC9, TXNRD1, TYW1, UACA, UBA1, UBA5, UBAC1, UBAP2L, UBE2E1, UBE2E2, UBE2E3, UBE2G1, UBE2L3, UBE3C, UBE4B, UBIAD1, UBL3, UBN2, UBQLN4, UBR5, UBTF, UCHL5, UEVLD, UGDH, UGGT1, UHRF2, ULK4, UNC5C, UPB1, USB1, USP10, USP22, USP28, USP32, USP34, USP43, USP48, USP54, UST, UTP20, UTP4, UTRN, VAMP8, VAX2, VGLL4, VMAC, VPS13A, VPS13B, VPS13D, VPS26A, VPS39, VPS4B, VPS54, VPS72, VTI1A, VWC2, WAPL, WARS1, WASF1, WASHC4, WDCP, WDFY3, WDR43, WIPI2, WNK1, WNK2, WNT10B, WNT3, WNT7B, WRAP53, WRN, WWC1, WWC2, XIRP2, XPO5, XPO6, XPO7, XPR1, XRCC5, YAE1, YARS1, YJU2B, YTHDC2, YWHAQ, YWHAZ, ZBTB1, ZBTB20, ZBTB38, ZBTB4, ZBTB41, ZBTB48, ZBTB7B, ZC3H11A, ZC3H15, ZC3H6, ZC3H7A, ZC3HAV1, ZDHHC19, ZDHHC2, ZDHHC9, ZER1, ZFAT, ZFHX3, ZFHX4, ZFP41, ZFTA, ZFY, ZFYVE16, ZFYVE9, ZKSCAN5, ZMAT3, ZMYM4, ZNF169, ZNF2, ZNF207, ZNF273, ZNF32, ZNF33B, ZNF385B, ZNF438, ZNF467, ZNF469, ZNF503, ZNF512, ZNF518A, ZNF521, ZNF592, ZNF595, ZNF596, ZNF606, ZNF621, ZNF638, ZNF649, ZNF667, ZNF76, ZNF772, ZNF784, ZNF827, ZNF839, ZNG1A, ZNRF3, ZRANB1, ZSCAN4, ZSWIM9, ZXDC, ZZEF1
